Paper: PMC12804247
Source: Rummagene, which extracts columns of genes from supplementary tables. Genes are given as human symbols even where the study used another organism, and not in the table's order.

Column: 11356_2025_Article_37268.nxml-Table_7-Various_systems
Genes (5): AMACR, AQP1, BTN1A1, C4B, DMPK
